Paper: PMC6716067
Source: Rummagene, which extracts columns of genes from supplementary tables. Genes are given as human symbols even where the study used another organism, and not in the table's order.

Column: main.nxml--Protein
Caption: milieu, mass spectrometry proteomics was performed on cell lysates from all three donors. miR-140-5p, miR-140-**3**  Altered Proteins upon miR-146a OverexpressionUpregulated by miR-146aCUL1NEUR1PPIFPCAT1PCOC1GIT2Downregulated by miR-146aTAP1SEP10STAT2RIPK2ABCF1SHPKQORXMT1ELAMP1DNJA1HYOU1NDUA2TOM34F120BPNPOHCFC1SP16HPELODDX21AAASGTPB1MED18TM109TRIPCADPPTATAD1FMNL3GEPHVEZARAGP1CRK
Genes (24): AAAS, ABCF1, ATAD1, CRK, CUL1, DDX21, FMNL3, GIT2, GPHN, HCFC1, HYOU1, LAMP1, MED18, MT1E, NEURL1, PELO, PNPO, PPIF, RIPK2, SHPK, STAT2, TAP1, TOMM34, TRIP12

Column: main.nxml--Predicted_Targets
Genes (7): CRK, FMNL3, GPHN, HYOU1, PELO, SHPK, STAT2
